Source: Rummagene, which extracts columns of genes from supplementary tables. Genes are given as human symbols even where the study used another organism, and not in the table's order.

Genes (13): CD34, CD99, DES, ERG, GFAP, NES, PECAM1, PMEL, PTPRC, SSTR2, STAT6, SYP, WT1
Column: NEUP-42-555.nxml--Antibody
Caption: On macroscopic examination, the lesion showed a pile of gray‐white tissue, measuring **1**  List of antibodies used for immunohistochemical stainingCD99WT1nestinsynaptophysinD2‐40GFAPSSTR2S‐100 proteinKi‐67INI‐1STAT6desminPREMACKOlig2PLAPCD45HMB45Melan‐ACD34CD31ERG

Paper: PMC10084232
